Paper: PMC3564018
Source: Rummagene, which extracts columns of genes from supplementary tables. Genes are given as human symbols even where the study used another organism, and not in the table's order.

Column: gene201249x2.xls-Table_S1_87_DEGs-Unnamed_1
Caption: Click here for additional data file
Genes (77): A2M ACSL1 ACTB AFP ALB ANPEP ANXA1 AQP9 ATP2B1 B2M BAMBI BTG1 CCR7 CD14 CD44 CD74 CD79A CD8A CDKN1A CENPF COL6A1 CORO1A CSF1R CXCL1 CXCL5 CXCL8 DHRS2 DUSP6 FCGR3A FCN1 FGR FST FTH1 FYN GBP1 HCLS1 HLA-B HLA-C HLA-DPA1 HLA-DRA HLA-DRB1 IER3 IGF2 IGFBP1 IL1A IL1B LAIR1 LAPTM5 LCP1 LILRB3 LPXN LUM LYN MAGEA6 MDK MGAT1 MYH9 NCKAP1L NFKB1 PF4 PLAUR PODXL PPBP PRKCH RUNX3 SATB1 SELL SERPINB2 SH2D2A SOD2 SPOCK2 ST14 STK10 TMEM185A TTC9 VCAN WIPF1

Column: gene201249x2.xls-Table_S2_immune_response_genes-Unnamed_1
Caption: Click here for additional data file
Genes (174): ACE ACTB ADA AIRE AP3B1 AQP9 ARHGDIB ATL2 B2M BATF BCORL1 C2 C3 C4B C5AR1 C8G CAV1 CCL13 CCL18 CCL20 CCL5 CCL7 CCND3 CCR5 CCR7 CD14 CD164 CD2 CD226 CD24 CD247 CD3D CD3E CD4 CD40 CD5 CD53 CD58 CD72 CD74 CD79A CD79B CD83 CD8A CD8B CD93 CD96 CDKN1A CEBPA CEBPB CHIT1 CLP1 CRH CSF1R CSK CTSG CTSW CXCL1 CXCL3 CXCL5 CXCL8 CYBB DHRS2 DICER1 DPP4 ELF1 FCER1G FCGR3A FCN2 FKBP1B FPR1 FPR2 FST FSTL3 FTH1 FYN GBP1 GLMN GPSM3 HCLS1 HELLS HHEX HLA-B HLA-C HLA-DOB HLA-DPA1 HLA-DPB1 HLA-DQA1 HLA-DQB1 HLA-DRA HLA-DRB1 HLA-G HMGB2 HSPD1 ICAM1 ICAM2 ICAM3 IFI16 IFI30 IFIT3 IFNGR1 IFNGR2 IL10RA IL1A IL1B IL1R1 IL1RN IL2RB IL4R INHA IRF1 IRF7 IRF9 ITGAM ITGAX ITGB2 JCHAIN KAT6A KIR3DL1 KLF6 KLRB1 KLRC4 KRT1 LAIR1 LAT LCK LCP2 LILRA3 LILRB1 LILRB3 LST1 LTB LYN MAFB MICA MNX1 MYH9 NFKB1 PAG1 PF4 PF4V1 POP1 POU2F2 PPBP PRKACA PRKCD PRKCQ PRKDC PRL PRLR PSMB10 PTPRC RELB RGS1 SARM1 SIVA1 SLAMF7 SLC15A1 SLK SNCA SPIB ST6GAL1 SYK TCF7 TICAM1 TLR2 TLR4 TNFRSF10B TNFRSF10C TNFRSF1B TNFSF8 TRA TREM2 TRIM22

Column: gene201249x2.xls-Table_S3_RT-PCR_arrays-Table_S3_Transcripts_profiled_using_quantitative_real_time_QPCR_arrays
Caption: Click here for additional data file
Genes (111): ACTB AKT1 ATF1 CASP1 CASP8 CCL11 CCL13 CCL16 CCL19 CCL2 CCL3 CCL3L1 CCL4 CCL5 CCL7 CCL8 CCR2 CCR3 CCR5 CD1B CD1D CD2 CD209 CD28 CD4 CD40 CD44 CD80 CDC42 CDKN1A CEBPA CFB CSF1R CXCL1 CXCL10 CXCL12 CXCL2 CXCL8 EDARADD ELK1 ERBB2 F2R FADD FASLG FCAR FCER2 FCGR1A HLA-A HLA-DMA HLA-DOA HLA-DPA1 HLA-DQA1 HMOX1 ICAM1 ICAM2 IFIT3 IFNGR1 IKBKB IKBKE IKBKG IL12A IL12B IL16 IL1R1 IL2 INHBA IRAK1 IRAK2 ITGAM ITGB2 JUN LTBR LYN MALT1 MAP3K1 MDK MIF NFKB2 NFKBIA NLRP12 NOD1 PDIA3 PPM1A RAC1 RAF1 REL RELA RELB RIPK1 RPL13A SLC44A2 STAT1 TAP2 TAPBP TICAM2 TLR1 TLR2 TLR3 TLR4 TLR6 TLR7 TLR8 TLR9 TNFAIP3 TNFRSF10A TNFRSF10B TNFRSF1A TNFSF11 TNFSF14 TRADD TRAP1

Column: gene201249x2.xls-Table_S5_immune_functions-Unnamed_1
Caption: Click here for additional data file
Genes (139): ACBD3 AP3B1 B2M BAG4 BCORL1 BTG1 BTG2 C8G CCL13 CCL18 CCL20 CCL5 CCL7 CCND3 CCR5 CCR7 CD14 CD180 CD2 CD3D CD3E CD4 CD40 CD5 CD74 CD8A CD8B CD93 CDKN1A CEBPB CHIT1 CLP1 CPN2 CSK CXCL1 CXCL3 CXCL5 CXCL8 CYBA CYBB CYP19A1 CYP51A1 DHCR24 DHCR7 FCGRT FDXR FOXM1 FPR1 FPR2 GLMN HCLS1 HLA-B HLA-C HLA-DOB HLA-DPA1 HLA-DPB1 HLA-DQB1 HLA-DRA HLA-DRB1 HLA-G HLF HMGB2 HMGCS1 HNF4A HSD17B1 HSD17B12 HSP90B1 HSPA12A HSPA4 HSPD1 IFI16 IFI30 IFNGR1 IFNGR2 IKZF1 IL10RA IL1A IL1B IL1R1 IL1RN IL2RB IL4 IL4R IRF1 IRF7 ITGAL ITGAM ITGAX ITGB2 KAT6A KAT8 KIR3DL1 KLF6 KRT1 LAT LCK LCP2 LTB LYN MAFB MCAT MICA MVD MYH9 NCF2 NFKB1 NFKBIL1 PAG1 PF4 PF4V1 PPBP PRKCD PRKCQ PRL PRLR PTPRC RELB SATB1 SCD SF1 SIGMAR1 SLAMF7 SNCA SOD2 SPIB SREBF2 SYK TFAP2A TICAM1 TLR2 TLR4 TNF TNFRSF10B TNFRSF10C TNFRSF1B TNFSF8 TSC22D3 UBA52 ZEB2
